Paper: PMC3799830
Gene lists read by software from the paper's tables and supplementary files (Rummagene). Names were converted to human gene symbols, whatever the organism studied; row order is not kept.

Column: v1.xml-Table_1-Gene
Genes (7): CALCA, CALCB, CALCRL, IL6, NGF, RAMP1, TAC1
